Paper: PMC13721197
Gene lists read by software from the paper's tables and supplementary files (Rummagene). Names were converted to human gene symbols, whatever the organism studied; row order is not kept.

Column: 12864_2026_13233_MOESM1_ESM.xlsx-S1A-Unnamed_1; 12864_2026_13233_MOESM1_ESM.xlsx-S1A-Unnamed_2
Genes (69): RLN2, NPFF, NPB, ADIPOQ, CHGA, GHRH, KNG1, PNOC, GALP, RLN3, EDN1, SST, AGRP, IGF2, SCT, LEP, IGF1, NMS, NPPB, VIP, CALCB, GAL, GNRH2, NPY, TRH, NPW, UCN, INS, NPPC, PRLH, HCRT, PPY, ADM2, GAST, UCN2, GIP, EDN2, GNRH1, PMCH, PTHLH, UTS2, KISS1, IAPP, NPS, CRH, ADM, MLN, AVP, NMB, TAC3, CCK, NPPA, EDN3, OXT, TAC1, NTS, AGT, ADCYAP1, NMU, PRL, CALCA, PENK, POMC, PYY, GRP, UCN3, APLN, PDYN, GHRL

Column: 12864_2026_13233_MOESM1_ESM.xlsx-S1A-Unnamed_4
Genes (92): SSTR2, AGTR1, MC5R, TSPO, GPR107, GPR146, TACR1, GALR2, NMUR2, NTSR2, HCRTR1, TRHR, GNRHR, NPR1, RXFP4, MLNR, KISS1R, RAMP2, MC4R, RXFP2, VIPR2, CCKBR, MAS1, AVPR1A, CRHR2, RXFP3, LEPR, OXTR, RAMP1, OPRD1, MRGPRX2, VIPR1, NPFFR1, SCTR, SSTR3, NTSR1, RXFP1, PRLHR, CCKAR, NPSR1, RAMP3, TACR2, SSTR1, NPR2, EDNRA, CRHR1, NPY4R, AVPR1B, NPBWR1, DNPEP, OR51E2, ADIPOR1, EDNRB, ADCYAP1R1, SORT1, CALCRL, BDKRB2, PRLR, IGF1R, MRGPRX1, NPY5R, SSTR5, NMBR, GPR39, CALCA, UTS2R, GRPR, BDKRB1, GIPR, MC3R, MCHR2, NPFFR2, GALR3, NMUR1, OPRL1, OPRK1, SSTR4, MCHR1, GHSR, AGTR2, NPY1R, INSR, TACR3, NPY2R, GALR1, NPBWR2, HCRTR2, CALCR, MC1R, OPRM1, APLNR, ADIPOR2

Column: 12864_2026_13233_MOESM1_ESM.xlsx-S1A-Unnamed_5
Genes (91): CCKAR, MCHR1, AVPR1A, MLNR, ADCYAP1R1, GALR1, CALCA, NMUR1, ADIPOR2, BDKRB2, AGTR1, SORT1, GRPR, CALCRL, NPR1, NTSR2, ADIPOR1, APLNR, SSTR2, GNRHR, UTS2R, OXTR, CCKBR, EDNRB, AVPR1B, MC1R, RXFP3, SSTR5, HCRTR2, NPY2R, MC5R, MAS1, GIPR, DNPEP, SSTR4, TRHR, GPR39, KISS1R, PRLHR, OR51E2, LEPR, RAMP2, VIPR2, NMUR2, NPY1R, RAMP1, TACR3, GPR107, RAMP3, GPR146, MRGPRX1, OPRK1, AGTR2, NTSR1, MC4R, HCRTR1, SCTR, GALR3, RXFP2, OPRL1, NPBWR2, CRHR1, VIPR1, GHSR, INSR, MCHR2, RXFP4, NMBR, TACR1, TSPO, NPY5R, SSTR1, OPRM1, NPFFR1, IGF1R, NPFFR2, TACR2, CALCR, NPSR1, CRHR2, OPRD1, SSTR3, NPBWR1, NPR2, NPY4R, MRGPRX2, RXFP1, EDNRA, BDKRB1, MC3R, GALR2

Column: 12864_2026_13233_MOESM1_ESM.xlsx-S1B-Unnamed_7
Genes (82): BDKRB1, GALR2, NPFFR1, IGF1R, VIPR1, NPSR1, MAS1, RXFP4, APLNR, NTSR2, RXFP2, OPRL1, NPY4R, MCHR2, CCKAR, NPR2, BDKRB2, TACR3, TSPO, ADCYAP1R1, AVPR1B, NPBWR2, GNRHR, KISS1R, NMBR, GALR3, OPRM1, CALCRL, CCKBR, SSTR2, PRLHR, GPR107, SCTR, MCHR1, DNPEP, GRPR, GHSR, NPY1R, CRHR2, SSTR3, GRK4, MC5R, RXFP3, AGTR1, GALR1, NPY5R, NTSR1, RXFP1, OPRK1, GIPR, EDNRB, HCRTR2, NPFFR2, TACR1, EDNRA, TRHR, NPBWR1, AGTR2, OXTR, MC4R, TACR2, SSTR5, NPY2R, ADIPOR1, SSTR1, AVPR1A, CRHR1, SSTR4, HCRTR1, GPR39, UTS2R, VIPR2, MRGPRX2, NMUR2, KDR, CALCR, NMUR1, MLNR, ADIPOR2, OPRD1, INSR, NPR1

Column: 12864_2026_13233_MOESM1_ESM.xlsx-S1C-Unnamed_1; 12864_2026_13233_MOESM1_ESM.xlsx-S1C-Unnamed_2
Genes (68): ADM2, NPB, GRP, GNRH2, NMU, GAST, GNRH1, ADCYAP1, AGRP, INS, HCRT, NPY, PYY, NPPB, VIP, GAL, PRL, EDN3, AGT, PDYN, RLN3, CALCB, AVP, OXT, GIP, PMCH, PTHLH, PENK, CCK, KNG1, SCT, TAC1, UCN, CHGA, NPW, NPFF, UTS2, TRH, NPPC, SST, GHRH, KISS1, ADM, LEP, UCN3, EDN1, CALCA, PPY, UCN2, IAPP, RLN2, PRLH, PNOC, TAC3, NMB, CRH, NMS, GALP, ADIPOQ, GHRL, NPS, NTS, POMC, NPPA, IGF2, EDN2, IGF1, APLN

Column: 12864_2026_13233_MOESM1_ESM.xlsx-S1C-Unnamed_3
Genes (15): AGT, PPY, KISS1, NMB, LEP, KNG1, IGF1, TAC1, NMU, GRP, NPY, HCRT, INS, IGF2, GNRH2

Column: 12864_2026_13233_MOESM1_ESM.xlsx-S1C-Unnamed_4
Genes (14): KISS1, PPY, OXT, HCRT, AVP, KNG1, IGF2, AGT, NMB, INS, GNRH2, ADIPOQ, GRP, IGF1

Column: 12864_2026_13233_MOESM1_ESM.xlsx-S1D-Unnamed_1; 12864_2026_13233_MOESM1_ESM.xlsx-S1D-Unnamed_2
Genes (93): MC5R, MCHR2, APLNR, ADCYAP1R1, BDKRB1, GRPR, HCRTR2, UTS2R, RXFP1, NPFFR1, SCTR, RAMP2, ADIPOR1, ADIPOR2, CRHR1, SSTR5, TACR2, GPR39, VIPR2, RXFP4, AGTR2, GRK4, NPY4R, NPFFR2, SSTR3, VIPR1, GALR3, MC1R, NMUR2, GALR1, RAMP1, NPSR1, NPY1R, KDR, NPR2, NTSR2, MRGPRX2, NPY2R, RXFP2, EDNRB, GHSR, OPRM1, SSTR4, INSR, RXFP3, IGF1R, SSTR2, AGTR1, TACR1, CCKAR, OXTR, CCKBR, NPR1, RAMP3, HCRTR1, LEPR, MLNR, OPRD1, OPRK1, TACR3, SSTR1, AVPR1A, GIPR, CRHR2, TSPO, TRHR, PRLHR, NPBWR1, SORT1, EDNRA, PRLR, NPY5R, OPRL1, CALCR, DNPEP, NTSR1, CALCRL, MCHR1, MC3R, GALR2, MRGPRX1, NMBR, NMUR1, GPR107, GPR146, MC4R, AVPR1B, GNRHR, MAS1, KISS1R, NPBWR2, OR51E2, BDKRB2

Column: 12864_2026_13233_MOESM1_ESM.xlsx-S1D-Unnamed_3
Genes (85): GHSR, GPR107, CCKBR, NTSR2, APLNR, MC5R, MCHR2, MCHR1, CCKAR, EDNRB, SSTR3, OPRD1, NPY2R, MC1R, GALR2, NPY5R, HCRTR2, TACR1, GNRHR, NTSR1, VIPR2, NMBR, MRGPRX2, VIPR1, NMUR1, MC3R, ADIPOR2, NPFFR1, AGTR2, SCTR, NMUR2, SSTR5, MC4R, OPRM1, NPR1, OXTR, OPRK1, SSTR1, KISS1R, GALR3, CALCR, TACR2, CRHR1, RXFP4, SSTR2, RXFP2, BDKRB2, TSPO, TRHR, GPR39, NPR2, NPBWR2, NPY1R, INSR, MLNR, GRK4, RXFP3, RXFP1, CALCRL, NPSR1, GRPR, CRHR2, SSTR4, NPFFR2, TACR3, NPBWR1, OPRL1, KDR, AVPR1A, SORT1, ADCYAP1R1, PRLHR, NPY4R, BDKRB1, ADIPOR1, DNPEP, GALR1, MAS1, IGF1R, EDNRA, UTS2R, GIPR, HCRTR1, AVPR1B, AGTR1

Column: 12864_2026_13233_MOESM1_ESM.xlsx-S1D-Unnamed_4
Genes (86): OR51E2, NPSR1, PRLR, GPR107, NTSR2, MC5R, NPR2, CCKAR, MCHR2, RXFP1, KDR, ADIPOR1, RXFP2, BDKRB2, RXFP4, OPRD1, OPRL1, NPFFR2, ADCYAP1R1, GALR2, CALCR, MC4R, CCKBR, GRK4, NMUR2, MAS1, GALR1, KISS1R, CALCRL, HCRTR1, INSR, GNRHR, EDNRA, NPY5R, TSPO, NPBWR1, IGF1R, GRPR, AVPR1A, NPFFR1, CRHR1, MRGPRX2, TACR3, VIPR1, NMUR1, RXFP3, NPBWR2, SSTR4, GALR3, SSTR1, OPRM1, ADIPOR2, NMBR, SSTR3, APLNR, VIPR2, EDNRB, NPR1, OXTR, SSTR2, AGTR2, PRLHR, GIPR, TRHR, TACR2, SSTR5, HCRTR2, DNPEP, GPR39, TACR1, MLNR, LEPR, NPY2R, NPY1R, CRHR2, UTS2R, NTSR1, OPRK1, NPY4R, MRGPRX1, GHSR, SCTR, AVPR1B, AGTR1, MCHR1, BDKRB1

Column: 12864_2026_13233_MOESM3_ESM.xlsx-S3C-Unnamed_4
Genes (139): NR2F1, IKZF1, GATA3, HSF1, RCOR1, GFI1, HDAC2, BHLHE40, BCOR, FLI1, HNF4A, RNF2, GATA6, LYL1, CHD7, MYC, GRHL3, CDK7, ESR1, LARP7, SP1, RBBP5, RYBP, HEXIM1, XBP1, BCL6, CNOT3, CTCF, GLIS2, HDAC6, PGR, EED, ZNF263, NFE2, CHD8, MYB, KCNH2, EZH2, HIF1A, TCF12, KDM4C, MBL2, SCRT1, SS18, RUNX1, INTS11, TAL1, SFPQ, MYCN, CTBP2, MBD2, TP63, NR3C1, MITF, RAD21, BRD2, SMAD2, MAZ, PAX5, KMT2A, TRIM28, KDM4A, EZH1, SIRT1, KLF4, SALL3, ELF1, RXRA, AR, NANOG, CLOCK, SRF, WT1, LMNB1, YY1, GATA1, EP300, STAG1, KDM1A, ETS1, POU5F1, KMT2B, LMO2, DAND5, SMARCA4, MAX, PMEPA1, CDK9, CREB1, PBX1, RUNX3, BMI1, CBX2, CBX3, AGO1, SP140, KDM5B, ERG, BRD3, OGG1, PADI2, CUL4A, CHD2, CAT, GABPA, TCF3, BRD1, FOXO1, FOS, LMO1, ATF3, CBFB, FOXA2, MYOCD, NFIC, BRD4, KDM2B, PTEN, ARNT, RELA, ERCC6, SMC3, BCHE, NCAPH2, MBD4, CEBPA, DCP1A, GATA2, TRPS1, FOXA1, PRDM14, JUN, JARID2, NFYA, TFAP2C, E2F6, STAT3, TFAP2A, SUZ12

Column: 12864_2026_13233_MOESM3_ESM.xlsx-S3D-Unnamed_4
Genes (225): SSU72, CTCF, MCM7, SCML2, JUN, YAP1, SIN3A, GATA2, GTF2F1, MYNN, EP300, XRCC5, ESCO2, CEBPA, GRHL3, NR3C1, LARP7, CASZ1, ZNF467, RXRB, RNF2, RARA, SNAI2, RXRA, ERG, AHR, CHD2, TCF7L2, ILF3, SMC1A, NEUROD1, ZBTB7A, NFIA, ZNF507, TP53BP1, FOXP1, NFIB, JMJD6, HNF4A, CEBPB, ZNF654, UBTF, AR, PLAG1, MITF, ZBTB48, JARID2, SPI1, MAF, MECOM, HNF1B, PITX3, L3MBTL2, GFI1, REST, ORC2, NR5A2, NELFE, KDM2B, KLF4, SMARCC1, GLIS1, H2AZ1, CTCFL, FOXM1, BMI1, CHD7, ATF3, SMAD1, STAG1, MAZ, OGG1, DCP1A, NFIC, TFAP2C, SMARCA4, SMAD4, KLF16, TRPS1, FLI1, RBBP5, ELL2, KDM5B, NR2F2, ME1, YY1, SFPQ, BRD4, SP1, KLF5, MYCN, E2F8, CDKN1B, TAL1, STAT3, EED, ZNF407, E2F6, KLF6, MBD2, NFKB1, KDM4A, NFE2, CNOT3, TP53, MNT, HSF1, ZNF644, MAX, USF1, TEAD4, GRHL2, TFAP2A, TP63, BHLHE40, TRIM25, HMGXB4, CAT, NFYA, BRD2, ELF1, RAD51, OTX2, BICRA, YBX1, ARID2, OVOL2, SOX2, SUZ12, PCGF2, ESR1, USF2, BCHE, CBX3, ATF2, HOXC8, NCOA1, SMC3, ERCC6, CDK9, ZNF35, FOXA3, EZH2, FOXA1, ZBTB33, IKZF1, HDAC2, GATAD2B, ZNF341, PTEN, TBP, RAD21, ZFX, PPARG, ME3, ZBTB2, SETDB1, INTS13, DDIT3, ZC3H8, HIF1A, KDM6B, TAF1, THAP11, SOX4, ZFP91, ZHX2, BCL6, POU5F1, PHF8, MYC, FOXA2, IRF4, SMAD3, GATA3, RBPJ, NKX3-1, CBFA2T2, STAG2, NANOG, CHD1, ZNF83, MBL2, MBD4, PGR, FEZF1, BRD9, CBX2, ZNF263, KDM3B, POU2F1, CEBPG, SREBF1, RFX5, ZNF264, HDAC1, SRF, ETS1, FOXO1, STAT4, CREB1, TRIM22, TFAP4, IRF1, ZEB1, HOXB13, RELA, SP140, ZNF143, NCAPH2, HOXB4, RUNX1, BRD3, TEAD1, SS18, ZBTB26, E2F1, HEXIM1, TBPL1, SMAD2, KMT2A, SAP30, TRIM28, PML, PDX1

Column: 12864_2026_13233_MOESM3_ESM.xlsx-S3E-Unnamed_1
Genes (39): HLF, POU3F1, NR3C1, NFE2L2, NKX2-5, TCF3, ZBTB21, IKZF1, EBF1, SOX5, POU2F1, IRF1, GFI1, RFX1, TBP, SRF, SRY, YY1, CUX1, MEF2A, DDIT3, RUNX1, LMO2, RREB1, TP53, ZNF143, VBP1, MYOD1, FOXA2, SP1, SOX8, ZEB1, PBX1, MYB, MZF1, SREBF1, NR2F2, NHLH1, MECOM

Column: 12864_2026_13233_MOESM3_ESM.xlsx-S3E-Unnamed_3
Genes (86): TFAP4, ETS1, NFYA, NKX2-5, HSF1, GATA3, AHR, HNF4A, MZF1, USF2, PAX2, MYCN, PBX1, MECOM, EBF1, ARNT, PAX5, RUNX1, MYC, EGR2, ATF2, HLF, SP1, HNF1A, MEF2A, GATA2, MYOD1, POU2F1, POU3F1, LMO2, ZEB1, SRF, FOS, MAX, FOXF2, FOXA2, IKZF1, SOX8, CEBPB, FOXQ1, TP53, JUN, SREBF1, NHLH1, NFIB, TBP, NFIA, NR2F2, GATA1, SRY, CREB1, E2F1, EGR1, STAT3, EGR3, MYB, TFAP2A, GFI1, YY1, TCF3, CEBPA, CUX1, NFYC, ZNF143, STAT2, CREBBP, NFE2L2, IRF1, VBP1, STAT4, SOX5, RELA, ELK1, NFYB, DDIT3, HSF2, EP300, ZBTB21, NFKB1, RFX1, REL, NR3C1, RREB1, STAT6, USF1, STAT1

Column: 12864_2026_13233_MOESM3_ESM.xlsx-S3F-Unnamed_1
Genes (76): MECOM, IKZF2, MEF2C, GATA1, TBP, RELA, MYCN, FOXA1, FOXQ1, GFI1, ZBTB10, ETS1, CEBPA, RFX1, NFE2L2, GATA3, PBX1, EGR1, CDX1, PAX2, NFIL3, NKX2-5, ZNF143, RUNX1, PAX5, TFAP4, ARNT, ELK1, SRY, CREBBP, EGR3, IKZF1, TP53, CUX1, POU3F2, NFKB1, RORA, IKZF3, EBF1, POU3F1, CREB1, MYOD1, MYB, NR2F2, ATF2, CEBPB, ZEB1, SRF, POU2F1, FOXA2, EGR4, MZF1, LMO2, HLF, TCF3, TFAP2A, XBP1, YY1, SOX5, RREB1, HSF2, MAX, SP1, REL, FOXD3, EGR2, FOXI1, NFE2, NR3C1, EP300, TFCP2, GATA2, SREBF1, SHOX2, HSF1, AHR

Column: 12864_2026_13233_MOESM3_ESM.xlsx-S3F-Unnamed_3
Genes (109): ATF3, RREB1, POU3F2, ESR2, GATA5, MAX, MYOD1, RUNX1, ATF2, FOXA2, GATA2, ZEB1, ATF6, EP300, NFKB1, REL, ATF1, IKZF3, FOXD3, TAL1, MYB, PAX5, NFYC, MYCN, ZBTB10, NR2F1, NFIX, FOXQ1, ETS1, MEF2C, LMO2, EGR1, MYC, PAX2, EGR4, PBX1, SHOX2, CUX1, SRY, SP1, TFAP4, SREBF1, NFE2, FOXI1, TCF4, MYBL1, HSF1, RELA, SRF, ZNF143, YY1, GFI1, HLF, TFCP2, CREB1, GATA1, NFIL3, SOX5, MYBL2, STAT2, AHR, TFAP2A, EGR3, GATA3, XBP1, NKX3-1, NFIB, STAT1, CEBPA, ATF5, GATA4, EBF1, CEBPB, STAT4, IKZF1, STAT3, MZF1, JUN, NFE2L2, ATF7, NFIC, USF1, RORA, POU3F1, POU5F1, NR3C1, TP53, FOS, TBP, NR2F2, NFIA, TCF3, ARNT, IKZF2, MECOM, ESR1, TCF12, ELK1, RFX1, CDX1, FOXA1, USF2, ATF4, POU2F1, NFYB, CREBBP, HSF2, EGR2, NFYA

Column: 12864_2026_13233_MOESM3_ESM.xlsx-S3G-Unnamed_1
Genes (83): MITF, PLAG1, BRD2, KDM2B, SMC3, ZNF407, ERG, SMARCA4, TFAP4, CTCF, ATF2, PAX5, KMT2A, TRIM22, CTCFL, TEAD4, STAG2, E2F1, ATF3, AR, TFAP2C, PDX1, FOXA1, EZH2, YY1, HOXB13, ESR1, XRCC5, CEBPG, NFIC, FLI1, USF1, NFKB1, RFX5, POU5F1, ZBTB7A, IKZF1, RAD21, INTS13, MYB, NR2F1, SMC1A, STAG1, USF2, BHLHE40, GATA2, SREBF1, STAT3, PML, TAL1, MYCN, BRD3, CHD7, CEBPB, ZNF263, RNF2, TP53, TRPS1, TP63, NKX3-1, SMARCC1, SRF, REST, TCF3, SOX2, SNAI2, TFAP2A, SUZ12, MAX, HNF1B, OTX2, CEBPA, ZNF467, ZNF143, E2F6, TBP, FOXA2, RUNX1, NFE2, GATA3, ETS1, KMT2B, NR2F2
